Paper: PMC9109364 (part 4 of 6)
Gene lists read by software from the paper's tables and supplementary files (Rummagene). Names were converted to human gene symbols, whatever the organism studied; row order is not kept.

Column: 12931_2022_2046_MOESM1_ESM.xlsx-TNFwIFNvsTNF-Unnamed_0
Genes (1625): LOC400499, SLC35A1, LYN, SDC3, TMEM62, PDE9A, SCAMP5, BEGAIN, ETV4, PGAM4, CCL7, FBXO6, RIPK2, IFITM3, ISG15, INPP5J, MCM4, NR2F1, CORO6, IL7, CHST11, ADAM23, CRACD, DGKG, N4BP2L1, RGMA, CHML, TSLP, RFPL4B, GNG4, PCDHB15, TMEM120A, RAB31, FAM89A, CYB5R5, TMEM117, GOLGA8N, NCKAP5, IRF1, TAC3, GSDMD, SLC12A7, ANXA2R, ENTREP3, HAPLN1, EMP2, ZMAT3, ANKRD45, TINAGL1, CMPK2, IDO2, IKZF4, MT1F, B4GALT5, LGI1, LDLR, MMP25, DTL, GAB2, KIT, PIM3, FOXE1, ICAM1, RNF19B, LCP2, LYRM7, ATP7A, IFITM1, B3GALNT2, TOP1, FAM228A, NPIPB2, CCDC184, BRCA1, AFAP1L2, NUDCD1, CC2D2A, P3H2, NUAK2, CSDC2, NFIA, CACNG8, KARS1, CHD9NB, TAS2R5, RPGRIP1L, CCDC194, KCNS3, SYTL3, PDE4D, ZC3H12B, PPA1, IFT172, PARP14, TMEM178B, DENND4A, APOL3, KCNA1, AKR1C2, SMC2, CCND3, GPAT3, NT5DC2, CABLES1, EPAS1, RAB43, EPB41L4B, GJA4, DOCK8, HAAO, THSD1, CIITA, GCH1, CDH23, SLC1A1, DEPTOR, ABTB3, PRELP, CHSY3, EVA1A, TTYH3, EDEM2, MAOA, FGGY, ARHGEF11, IL24, PALD1, CRYBG1, IL15RA, PSMB9, RND1, LAMA3, HNMT, C11orf87, PRKG2, SP140, ST6GAL1, BATF2, PTGS2, HLTF, CEP55, ALOX15B, ZNFX1, CENPM, KCNE5, SHCBP1, PLEKHG1, LDB2, ACTR3B, CCDC171, FGF7, OAF, LDLRAD3, GMDS, ARAP2, ZNF365, GBP2, ERO1A, AATF, BRIP1, TRPC4, SMIM14, ZNF697, MCUB, CCDC122, BMPER, KCTD14, ASXL3, CCDC74A, LOC728392, HSPB3, STAT5A, TRPC3, RBM22, SIX1, TAP2, TC2N, MINDY1, TES, IL3RA, RNF2, DNAAF11, NECTIN2, ABTB2, RELA, SYNPO, AKAP19, RCAN1, ALDH1A3, TEC, VCAM1, MARCHF4, SLC2A5, OLFML2B, CLEC2D, EID3, DLX1, IQGAP3, DRP2, FUT2, ADAMTS4, RAP2C, STAC, SDSL, PLCL1, PARD3, NEXN, FAM227A, S100A3, NUF2, GPR146, RIMS2, ARHGEF9, SYNE2, HAPLN3, LIAT1, TMEM171, GRAMD2B, TMEFF1, CTSS, MEOX1, SMOC1, SAMD12, DEPP1, ZBED3, PTAFR, CNTN3, NOD2, VCAN, AURKB, C2, MAST1, RPS6KA2, VWF, CACNA1G, LRRC3, FOXD2, AKR1C1, TACSTD2, ZHX3, IL18BP, SERPING1, DHTKD1, PTGIR, WLS, FBXO2, DGAT2, LRCH2, TNFRSF11A, SYT7, MOV10L1, CHRNA1, ZNF521, PCNX2, MOSPD1, IDO1, CD274, PAQR8, CXCL2, FAM78B, APOL1, CCNJL, HLA-C, COL22A1, SIPA1L2, BLVRA, PTGFR, WDFY4, CYP46A1, REEP6, TSPAN13, GAL, TMC6, PTGER3, CENPK, FDCSP, TNFSF4, SAP30, TNFRSF11B, OASL, CSRNP3, ARHGAP45, B2M, TRAIP, SMCO4, HORMAD1, GPAM, WDPCP, FOXA1, CASTOR2, PRRX1, FOXRED2, DDR1, SEPTIN4, ANKRD13B, CA11, FAM222A, EEF2K, IL16, SLC25A27, PODXL2, GYS1, ATF3, KIAA0040, LAP3, SLC22A3, PPM1H, EVA1C, OXER1, KIFC1, ERCC6L, NCAPG, CDK18, FEM1C, PLEK2, HLA-DRA, TLDC2, HEY1, NKX3-1, PCDHGA5, MEGF11, RPS6KL1, ZDHHC23, RAB29, TCF19, STAMBPL1, STEAP4, CHTF18, TRAF1, OAS3, SLC8A3, CORO7, NUDT7, ASCL2, PAK3, DHRS11, ASPA, H2BC4, PEG10, SNX29, STXBP6, PELI1, RORB, KCNA3, PRC1, IL13RA2, CEP15, ASTN1, PPFIBP2, LOC102723996, JUNB, OAS1, COL11A2, SETD6, RGS16, LHCGR, PPP1R3C, RAMP2, CFHR1, FAM124A, PTPN2, CGAS, ANLN, KANK4, ANGPTL2, COL24A1, GPRASP3, SLC28A3, FAM180A, NGFR, DPYSL4, CLSPN, CDYL2, NOD1, RILPL1, VEGFA, FSD1, SLC25A25, PMAIP1, NPHP4, SPTBN5, PGBD5, PRKCD, MSRB1, WDR27, CDC45, ARL5B, TRABD2A, TDRD7, TOGARAM2, CLDN11, SATB1, ACTG2, FSTL3, BCKDHB, ARHGAP9, C1orf56, KRT80, APOL6, DUSP2, SRGAP3, MSI2, KIF2C, CCN3, TRPV2, RASSF5, MTMR11, ALKAL2, YWHAB, LIPG, SERPINA10, ERG, KLF15, GALNT15, GPR37, SCARA3, CSF2, EBI3, AKR1C3, NTF3, EPHA3, OVCH1, SLC26A4, ESPN, ADGRE2, TNIK, STOX2, ZFP36, ADGRG2, HK1, ALPK3, CERS4, SMCO2, P4HA3, CEMIP, TRIM45, MIPOL1, PRRT1, WDHD1, CPNE7, SMPD3, BUB1, NT5DC3, IFIH1, CLCN4, SLC46A3, PFKFB2, DEXI, SMAD9, FZD5, C17orf67, PGF, MASP1, SSTR2, SLC7A8, GADD45B, ADPRS, B4GALNT1, GRAMD1B, PCBD2, ZNF467, PDE5A, CNNM1, NPM3, ELK1, LGMN, PLA2G3, FOXQ1, AK5, KIF20B, VWA5A, CD14, MFSD2A, NFKBID, MLLT11, MT1M, PSMA2, PRELID1, TSPAN11, HCK, UBE2T, MEFV, FBLIM1, KRT7, RHBDF2, TRIM46, MYBL2, TPPP3, MAML3, FHDC1, STMN3, CSF3, ATP13A2, NBN, MT1A, LAG3, ASPM, BCL3, TMEM35A, EPOP, FLNC, GBP7, SLCO2A1, F2RL2, CD248, ACP3, SECTM1, LRRC66, RPS6KA4, PKIA, PCYOX1L, TNFRSF19, KRT8, YPEL1, EHF, SEMA7A, KCNJ15, SGCB, PRKCG, ACVRL1, C5AR2, CCDC138, IFNLR1, GNAO1, BDH2, SDC2, FGF1, LIMK2, LPAR4, GBP4, FLT1, PLEKHG2, DTNBP1, SLC25A28, TMEM106A, THPO, NUP210, ARFGEF3, GBGT1, ASPHD2, SQOR, SLC25A29, ASIC1, MYO15B, LMO2, RHEBL1, RUNX3, LRRTM2, THRB, RSPO3, RAPGEF5, CLDN1, SDHAF3, SERTAD1, CCDC71L, DPYS, SCG2, KCNK2, PIR, HEATR9, MYH10, SLC39A10, IL6, KCND2, RCSD1, RBM43, CMTM1, FAM20A, OR2I1, LRRC17, CDC42SE2, GALNT14, EDNRB, SPATC1L, P2RX2, CMKLR2, AP5B1, OR5B2, GOLGA8R, HLA-B, SEPTIN8, AMOT, LST1, RTN4RL1, PAX5, FSBP, DGKH, IL4I1, CCL8, CSGALNACT1, FCHO1, FHAD1, GXYLT2, CENPH, FAM161A, ADGRB2, AMPH, B3GALT1, PMEPA1, TYMP, RASSF2, DAB1, PRRG4, TVP23A, GOLGA8Q, MMP16, KCNAB3, ANKRD28, WNK2, STARD8, ITK, FAM177A1, NEIL3, MEGF9, TSHZ1, RARRES1, RALB, INSYN2B, SFMBT2, LDB3, USP18, ID4, GPR63, IFNE, BAZ1A, ZNF577, SKA3, CD7, NUDT10, SLC31A2, MRPL32, SLC45A1, CIT, CD177, ATP10A, CCNB2, LRP2, PRKCQ, ELMO1, RGL1, CDCA8, ECEL1, BCAP29, PPIL6, ADGRE5, DYSF, DCP1A, PIEZO2, ADHFE1, RSU1, PC, MAF, STK26, ROBO2, PLA1A, RAMP3, KIAA1671, FLRT3, EFHC2, KRT86, SHISA3, RIPK3, GINS2, SIDT2, KLF5, ITGA9, KIF14, C21orf91, CFAP69, WDR55, ME3, FMN1, TMEM92, HOPX, SLC16A12, SNAP91, CLEC1A, PLEKHN1, HLA-DRB1, LNP1, FZD9, ACHE, IL20RB, IL33R, RAB3IP, PLA2G12A, AFF2, HMOX1, PECR, NIPAL1, EYA1, ATPSCKMT, SBSN, GSTM5, RAP2A, PCDHGA11, ACSL1, CXorf38, INHBE, ECHDC3, CD40, DOCK10, DLGAP3, PROCR, MAMDC2, LIPC, CPXM2, MT1G, DSEL, CCL13, ARNT2, B4GALT4, RETREG1, NDC80, SLC35F1, PLBD1, FAM107A, ASTN2, CDH22, PRAG1, TLR2, INTU, CBX4, ADGRA3, PNMA8A, LCA5, PTK2B, LTB, PIK3AP1, TMX1, CASP10, UBD, FSTL5, MAP1S, OAS2, TENT4B, SHROOM2, FXYD6, DTX4, KIF22, GBP1, MCHR1, ZC3H12A, TNIP3, SEMA6D, GALNT5, PCDHGA7, TBKBP1, IGFLR1, SLFN11, MUC1, SEMA4B, ZNF699, XKR5, NOCT, TYMS, GDPD1, SH3BP2, C3, ERBB3, RAB38, PELI2, FANK1, RALGDS, KIF26B, VAT1, CSRNP1, FAM241A, LRRN2, TNF, BOC, A2M, ATP2A3, SBK1, NCCRP1, NYAP1, PNMA2, ULBP1, RNF122, IRAG1, PPP1R16B, PCDH17, ADH1B, MPEG1, FSCN1, SLC30A3, STRIP2, FDXR, MTFP1, TRADD, BARX1, BAALC, AK4, CD70, HSD17B11, FLVCR2, SULT1C4, C4B, SLC6A6, NIPSNAP3B, COL13A1, MAPK10, ANGPT1, GINS4, SLC19A3, TPCN1, MXRA8, FMO3, STX11, GBP5, SSBP4, CCND2, SBNO2, KLK10, LIN52, ITGA10, IL10RA, FAM8A1, LHX2, MSX1, MSTN, USP54, CHST2, PLVAP, HELB, RASL10B, TEAD4, HLA-F, PLEKHG4, HLA-E, NTM, MGST2, RAB40A, KIRREL3, GNG2, PHLDA2, EGFL6, XG, GMPR, TEX29, MMP9, HSBP1L1, C20orf96, RGS14, CXCL9, CEP128, EPB41L4A, CD38, PARP2, RAB20, MYBL1, SORL1, CPA4, POLN, PRPF3, NEURL3, ITPKC, SLC15A3, B3GALNT1, SFXN2, MNMIP1, CA12, FER1L6, NEK2, CBX2, H4C8, PRDM1, TAP1, SPRY1, CDK6, PLXDC1, GADD45G, LRRK2, TET1, C4orf54, HDHD3, PTGER2, MKI67, TNK1, VRK2, MRGPRX3, SYT2, USP15, NALCN, TNFAIP6, KLHL24, CFH, GRIP2, INPP1, STOM, DIO3, KDM7A, C6orf163, DTNA, MNS1, KLF6, NIPAL4, AIM2, NAGS, ADCY4, FBXL14, ARHGAP26, WEE1, CENPF, RET, HOXA2, GDNF, RAB7B, UNC93B1, NPM2, C20orf141, CXCL10, BACH2, STING1, OGFRL1, C1D, GLI1, TNFAIP1, CSF2RB, TMCC2, ORC6, TNFRSF10D, HLA-DMB, VPS9D1, SPRY4, PDE1C, SUSD6, VAMP5, STIMATE, SCYL3, TAC1, SORCS2, SLFN12L, CHRD, AK7, FAM229B, LAMP3, ITGA11, SBK3, RGS2, AHNAK2, SELE, MME, CTNNBL1, EVL, HLA-A, NDRG4, UHMK1, IRF8, GLRB, IRF4, MLKL, MAP3K15, NCAPH, C5orf34, DKK1, BBC3, GRM4, TMEM268, ANKRD37, PSTPIP2, SERTAD4, DR1, BNC2, CNN1, HSPB8, ADGRD1, PIERCE2, ITGAL, SLC40A1, CLDN5, CCL19, TRIB1, LGI2, SOWAHB, ARID5A, ZNF503, FAM222B, SYT14, CACNA1I, LITAF, IL18R1, HLA-DMA, PRIM1, SFT2D2, GVQW3, ACKR5, C14orf132, PGK1, MAP3K7CL, CNIH3, GSTM3, IFI30, PFKP, BTC, PCLO, TMEM170A, TNFSF10, EBF4, STN1, LRRIQ3, KCNT2, L3MBTL4, SAMHD1, HAS3, ANKRD30B, PDK1, FMO2, NTN4, ZNF10, ABCC3, BLNK, PKD1L2, PRKCZ, ADCY5, SMIM43, HLA-DQA2, SERPINB9, CARHSP1, EBF1, ZNF214, PVR, PIM1, CISH, MYO3B, CCDC200, ARSL, KLHL38, EZH2, PGM2L1, LRATD1, FAS, RGS1, BEST3, PDE7B, ZDHHC13, GBP6, TGM2, ARHGEF4, THBS2, LGALS3BP, PDK3, GCNT2, TTC3, ZNF589, DLL1, ADORA2A, WASF3, RNF144B, DOP1A, CACNA2D3, SLCO2B1, TSFM, PRICKLE2, LONRF1, ABCC11, C19orf12, SMPDL3A, RHOG, BMP6, STXBP1, CLU, GRAMD2A, DNAJC6, RBM47, ACOT4, HAS1, TUBB2A, SLC4A4, GABBR2, CD24, SPN, DYNLT1, PCSK7, SLC6A12, H2AC11, MAPK8IP2, HSD17B6, COL6A6, CALHM6, FRAS1, STKLD1, CREB5, PPP4R4, AZIN2, ZWINT, JAK3, EGR2, VIT, VWA8, GOLM1, METTL24, INSIG2, CKAP2L, ZP3, FNBP1L, EMILIN3, SLC43A1, SLC9B2, PTPRQ, COLGALT2, C1orf226, CDC50B, IRF5, SPINT1, TBC1D8, FKBP5, TRIP13, EXOC3L4, CDKN1A, TXNRD1, SEMA3E, ARHGAP27, KIAA0408, MLLT6, BCAR1, ADAMTS7, KCNAB1, ICOSLG, POGLUT2, C3AR1, SGCD, FAXDC2, NQO1, SLC30A7, CX3CL1, EXTL2, TIPE3, NAGA, HM13, MAFF, RHOJ, TNFAIP2, ARL9, CD83, DEPDC1, DENND3, CRMP1, PEX5L, SH3BGRL2, FBXO32, SNTB2, CCDC81, LCNL1, MEDAG, CCDC9, FCHSD2, CASZ1, TACR1, PPFIA4, FCGR2A, OMA1, GRIN2A, DNAH5, DLGAP5, HMSD, NETO1, NXNL2, KBTBD7, AOX1, PINLYP, DIAPH3, BLZF1, CAND2, PRTG, MRGPRX4, TMEM140, LGALS9, CRISPLD1, DHX58, DNM1, HLA-DQB1, PDK4, REPS2, HELZ2, PLAAT4, IFITM2, SERPINB1, HLA-DOB, CCDC102B, BLM, FAM110B, GBP3, MMP7, TRIM7, TCAF2, NUB1, SLC25A12, ELOVL7, DUSP5, USP53, ACKR1, TFAP4, RIGI, NOX4, GLUL, ACVR1B, MIIP, SLC8A2, GUCY1A1, GSTA4, NEK10, FITM2, MYOM1, IL31RA, MAN1C1, BDNF, KLRD1, RBM24, TGFBR3, PBK, PAPPA, MCMDC2, STXBP4, TMEM8B, MCOLN3, EFNA1, DHRS3, FANCD2, SHC3, ADAMTSL3, PLEKHA5, CDCA5, DES, RELL1, IRF7, SOCS3, HHIP, ADCY7, TESK2, SIGLEC1, DRC10, MCM8, MAPK11, ESPL1, QPCT, MISP3, TMEM71, LAMA1, RAB9B, GPR84, GLA, THNSL1, SCARA5, SH3D19, SLC2A11, PRSS23, TBC1D8B, PDZK1IP1, GNG7, MARCKSL1, SAMD9L, LIFR, DYRK4, HS3ST3B1, GNB3, TMEM132B, SAT1, SLAMF8, MYOCD, SLC37A1, DOK6, GRIK2, CCL1, MITF, KRTAP1-5, NOS2, ATP6V1C2, XRCC2, RBCK1, VWCE, ITGA2, SCN3A, RNF114, P2RX7, CCDC14, SP110, ELF4, CYP27A1, EPHA5, NPTX1, LACTB, PXT1, SLC2A6, SUSD4, TLL1, PTPRA, SH2D5, CSPG5, MYADM, PTCH1, PLB1, NLE1, IL17RB, MARCHF10, SLC37A3, FRRS1L, CD74, MUSK, SLC7A14, ZNF620, SLC12A6, ACOD1, IL12RB1, MUC4, SCAI, TNFRSF10C, BATF3, CMBL, CFAP46, PSMB10, ADORA2B, ELF3, TTC9, CTH, KCNE4, TRIM9, CXCL6, NOTCH1, CLDN16, PLCB1, HLA-DPA1, FAM216A, CCL20, IL32, TNFRSF8, SLC7A11, PTPN4, WDR86, PLAGL1, CST1, KCNK10, THYN1, HTR2B, GPR137C, NUCB1, PYGM, ANKEF1, KIF18B, INAFM1, GREM1, PABPC1L, C21orf58, CPNE8, HOXA5, H2BC11, RASGRF1, ITGA6, STAC3, HBD, SLIT1, RRM2, SOCS1, NRG1, TENM4, ADAMTS2, GASK1B, RGS4, NFIB, AUTS2, GARIN1A, SOD3, TK1, ART3, XIRP1, CNDP2, ASS1, NFAM1, PLIN1, EPSTI1, RASGEF1B, RFX3, JAK2, RDH10, SLC44A3, DIRAS3, DNAI4, CDCA3, BLOC1S3, SCARF1, LAPTM4B, CPEB1, CARF, CMTM4, HTR7, MAP3K8, CACNG6, COL7A1, NINJ1, KDR, CCL5, ZSCAN31, DTWD1, GYG2, LY6E, LMOD1, GSTM2, FAM110A, UBALD2, ACY1, FGFBP3, SNX10, RPS6KA5, IMPDH2, RALA, ELFN2, DAPP1, DHFR2, RAB27B, STARD5, DPP4, C4A, APOL2, SPIB, EPHX2, TTK, MATN4, FGD4, EXOC3L1, CCDC85A, SGK1, GHR, PCNX1, STUM, PLEKHF1, CENPX, EAF2, CREM, CPM, BCL2L14, NLRC5, MXRA5, SCN7A, IL27, MORN4, RBP1, STBD1, ANO4, KIF5C, KCTD16, TFDP2, TMEM255B, CNTN2, IFI35, CEACAM1, CYP27B1, ATP8B4, PLP1, BST2, CLIC2, ZNF267, UCN2, LRRC15, STAP2, HPCA, ARHGAP44, WDR62, PFKFB3, ANKRD65, SOCS2, CLIP2, ETV7, C3orf38, ISG20, SHMT1, MT2A, GFPT2, XRN1, GRAMD1C, PHF7, ALS2CL, FIGN, MVB12B, C1QTNF7, WNK4, TMEM170B, MGAT4A, DDIAS, BATF, NKX3-2, TGFB2, ELMO2, CD200, GNRH2, PLEKHH1, PRR7, GSTK1, GDF15, HJURP, MOB3B, ANK2, BCL6, BMAL2, FYB1, ADAMTS6, HARS1, ERRFI1, FNDC1, POLE2, NNMT, LGI4, RFC3, CDK15, USP44, CR1L, DHRS13, SLC38A5, ST8SIA1, DIO2, IFI27, LURAP1L, NPR3, TLR6, MACIR, FAH, MICB, STK32A, NETO2, SRFBP1, MDGA1, FAM167B, CYP2S1, LYPD5, ANKRD33B, REELD1, GRIA1, CA13, NUDT6, AVIL, AGAP2, LRRC1, ZNF296, TRAFD1, MYB, NES, APOL4, STK10, DENND2A, ENPEP, TOP2A, PYCARD, B3GALT2, RASSF9, CLGN, HLA-DOA, HTR2A, GRIN1, RNF157, MMP15, FGF9, PROX2, WARS1, CBLB, CAMK1G, TMEM60, PHOSPHO2, DOC2B, SGPP2, TPI1, BHLHE41, SELENOP, TNNT2, CLDN23, E2F1, C2orf66, KLHL13, CXCL11, CENPU, PCNX3, RAB27A, RPS6KA1, ADAMTS5, SNCA, CYP1A2, COL8A1, SLIT2, ABCB1, HLA-DQA1, PALMD, ZFP69B, FHL1, LSR, KCNJ14, PYROXD2, OPN3, FOXC1, ZNF850, SLFN13, APPL2, NUDT13, HAS2, CYP39A1, BUB1B, BANK1, STRBP, PHYHD1, PDZD2, TCFL5, TBX21, NOS1AP, ZNF711, THEMIS2, PPARGC1A, TNS3, TEK, PSG1, SUGCT, OPHN1, TIGD2, SLC1A3, PSMB8, SEMA3F, VASH2, TTC39A, SLC38A4, RNF213, BAK1, PYCR1, SH3RF2, WNT4, FMO4, IGSF10, GREM2, ASB2, CPNE5

Column: 12931_2022_2046_MOESM1_ESM.xlsx-TNFwIFNvsTNF-Unnamed_1
Genes (1625): GNG7, SYT14, FOXRED2, PCSK7, CREM, CFHR1, IL6, RETREG1, PRTG, N4BP2L1, VWF, IFITM2, CENPH, EBF1, IFI27, IL7, SDSL, SKA3, DTWD1, OPN3, HAS3, NAGA, SERPINB9, FER1L6, SLIT2, FAH, NBN, TRAF1, AGAP2, C5AR2, BRIP1, ANKRD45, CYP46A1, IRF8, C19orf12, TMEM60, JAK2, DAPP1, MLLT6, TYMS, OLFML2B, HCK, ADGRG2, S100A3, OASL, ATP8B4, LONRF1, PHYHD1, MYADM, BDNF, LSR, EGR2, GBP7, SDC3, RASGRF1, PFKFB2, SEPTIN8, CMTM1, STEAP4, RAB27B, TOP1, ADAMTSL3, PPFIBP2, ITGA9, SELE, PRAG1, STK26, MSI2, GAB2, STOM, IGSF10, ABCB1, ANKRD65, GCNT2, NRG1, DHRS11, ATP7A, PCDHGA11, GABBR2, LRRN2, SMC2, MMP7, ZNF697, SCYL3, CORO6, RHOG, B4GALT4, TTYH3, DTX4, ESPN, HJURP, TET1, P3H2, SEMA7A, DPYSL4, SLC37A1, CRISPLD1, LCA5, TNFAIP6, HLA-DQA1, XRCC2, FGD4, FAM161A, FAM227A, NCAPG, SERPINB1, FOXC1, ADGRA3, STARD8, ABCC11, EXOC3L1, VAMP5, CPNE8, HLTF, CD248, GPR63, CALHM6, WLS, PMAIP1, DRC10, PSMB8, PABPC1L, SMIM43, CLDN11, NFIA, LOC102724474, FSBP, PDK4, RCAN1, FBXO2, EVA1C, SH3BGRL2, TSPAN13, WARS1, H4C8, SLC30A3, TNFAIP1, FBXO6, RELA, CFAP69, CHRNA1, TRIM9, C6orf163, BATF3, PTPN2, RPS6KA4, EAF2, NYAP1, CC2D2A, MYB, ZNF589, PRELID1, ZDHHC23, UNC93B1, TTK, RPS6KA1, C3orf38, DTL, RAB20, PNMA8A, HBD, STAT5A, MMP15, SEMA4B, FHL1, INSYN2B, FAM222B, CAND2, MNS1, MYOCD, LAG3, STIMATE, BMPER, FCHSD2, MTFP1, SLFN12L, ASXL3, ASTN1, TTC3, NIPAL1, TAC3, GPR84, JUNB, MOSPD1, PAX5, MAP3K15, ADPRS, HSBP1L1, DLL1, CRACD, SBNO2, TPI1, ACKR1, RPS6KA5, ELOVL7, MCMDC2, KCNK10, GNG2, FGF9, BCAP29, TBC1D8, HOXA2, FZD5, LRRIQ3, BAALC, AUTS2, LDLRAD3, CXCL10, AMOT, CDK18, NFAM1, ANKRD30B, CNDP2, ZP3, VIT, TFDP2, CEMIP, RALB, IFITM1, KCNT2, PGM2L1, STXBP4, DENND2A, KIF22, RAB40A, ETV7, GMDS, LOC102723996, NDST2, TENM4, CCN3, TGFBR3, GBP1, LRRK2, PRICKLE2, FKBP5, ZNF711, CEP128, PRPF3, PDK1, ZC3H12A, FBXL14, H2BC11, IFI35, SLC8A2, ADCY5, BLNK, GPRASP3, GMPR, KDM7A, TUBB2A, RBM43, MCM8, RUNX3, PRSS23, AKR1C3, GDNF, MINDY1, FSCN1, SNX29, ZFP36, SH3BP2, FHAD1, C5orf34, ADCY4, RGS4, STOX2, FAM110A, LGI1, MGAT4A, TFAP4, AP5B1, PLCB1, SLC31A2, CLCN4, PAPPA, B3GALT1, IL12RB1, GYS1, MARCHF4, MAP3K8, SIX1, GPR146, TNFRSF11A, SERPING1, XIRP1, CRYBG1, TNS3, CCL5, SGK1, ELMO1, KIAA1671, PGBD5, ETV4, PLAGL1, FGF7, TMEM62, GJA4, SLC44A3, TMEM171, KIRREL3, CRMP1, FRRS1L, PLXDC1, ARL9, SH3RF2, RNF157, TBX21, SOCS2, STAP2, LRRC17, FRAS1, FSTL5, MAFF, CASZ1, IFIH1, PIM3, HS3ST3B1, MATN4, CCL7, RFX3, STMN3, RASGEF1B, RGS1, FGFBP3, PYCARD, LST1, GSTM2, MOV10L1, CCDC122, AK5, OGFRL1, SNCA, SYT2, INPP1, ACP3, COL11A2, PCDHGA5, TBC1D8B, SLC2A11, TOP2A, FGGY, CFH, PCBD2, NCCRP1, COL7A1, LGALS9, OMA1, SULT1C4, TAC1, FLRT3, PTGER2, TMEM132B, ACKR5, CXCL11, SCAI, SBSN, PLP1, CPM, GPR37, LAMA3, TNNT2, THPO, LIFR, KLHL24, PDZD2, VWA8, DHFR2, PLEKHN1, CDC42SE2, ELK1, LNP1, CD38, TNFRSF10D, ZNF620, FXYD6, PBK, SLC6A6, MAPK10, CNN1, MEOX1, LAP3, SEPTIN4, TRIB1, SLC30A7, KCNJ14, APPL2, MAP3K7CL, PLIN1, LCP2, C1D, PDE9A, IL18BP, DGKH, RBM24, TAP1, TTC39A, HLA-A, SPTBN5, NOTCH1, TCF19, SH2D5, CPEB1, SLC2A5, KIF18B, UBALD2, GRAMD2B, RPGRIP1L, ORC6, LAMA1, AZIN2, ADGRD1, ZNF10, HPCA, MCHR1, ITGA10, ELF4, ERRFI1, ZFP69B, SELENOP, C3AR1, SCARF1, OAF, BCAR1, ISG20, FOXA1, SCG2, KCNJ15, AKR1C2, AFF2, GADD45G, C20orf96, CCL19, STRBP, RHBDF2, RIMS2, MSRB1, FMN1, CDH22, SBK1, FNBP1L, AOX1, RSPO3, RPS6KL1, CLSPN, SETD6, DES, IGFLR1, CNTN3, NKX3-1, STUM, SHC3, TSFM, HARS1, MLKL, CMBL, FMO3, CLEC1A, PLB1, USP44, ID4, CCND2, FCGR2A, CHST2, ADORA2A, FAM78B, NCAPH, MYBL1, HK1, SLC15A3, PAK3, SLCO2B1, GBP5, CA11, NTF3, PLA2G3, MOB3B, BUB1, PTK2B, LHX2, IKZF4, ANKRD33B, ARHGAP44, ADAMTS5, SLC39A10, SLC37A3, PDE1C, GDF15, PEX5L, TRABD2A, WDR86, CMPK2, NFKBID, PAQR8, PDE5A, COL24A1, C4B, SLC25A12, PHF7, TMEM120A, LRRC15, LDB3, HEATR9, CBX4, C3, BATF2, CCDC138, STN1, BUB1B, ZWINT, ADGRE2, NUDT6, KRT86, CCND3, ATF3, KCNS3, FITM2, SERTAD1, MISP3, HAS1, HTR7, TMEM268, MEDAG, B3GALNT2, KRT7, ITGAL, OR5B2, CACNG8, GARIN1A, APOL6, CD83, VWA5A, HLA-DOB, PCNX3, SMAD9, PLEK2, PTGER3, ITPKC, MMP9, CYP1A2, FAM180A, PIR, REELD1, MNMIP1, ALKAL2, CCDC171, TXNRD1, FAM241A, ASPHD2, PTPRQ, RBM22, AFAP1L2, BACH2, PRELP, CYP27A1, KCNA3, FAM8A1, EPB41L4B, GYG2, TMEM255B, DAB1, SP110, IL33R, ALOX15B, SQOR, SYNE2, XKR5, SLFN11, NPHP4, SLC45A1, CASP10, RAMP2, PELI1, GPAT3, PPP1R3C, AK7, ATP6V1C2, AHNAK2, PODXL2, FAXDC2, DDR1, EMILIN3, NT5DC3, MUSK, EPB41L4A, IL10RA, MAPK8IP2, GNRH2, CACNA2D3, KIF14, SATB1, C14orf132, TEC, ZNF214, C11orf87, LAMP3, AATF, DYSF, TRPC3, FOXQ1, SLC16A12, CGAS, HHIP, LRRC66, ST6GAL1, BCL3, GBP6, SYTL3, IMPDH2, WDR27, LIPC, FAM107A, RNF213, KIT, ANO4, IRAG1, HOPX, KLRD1, LPAR4, NPTX1, SOWAHB, GSDMD, ALPK3, ICOSLG, GSTA4, CSDC2, MRPL32, EPOP, GALNT14, FLVCR2, CXCL2, ANLN, AK4, MIIP, TMEM35A, NUDT10, EXOC3L4, ZNF577, ACOD1, EHF, TC2N, CPNE5, LACTB, BDH2, ACTG2, TNFAIP2, CSRNP1, TMEM8B, PLA2G12A, DGKG, CCNB2, TLR6, APOL3, CHSY3, MGST2, RBP1, LOC400499, FHDC1, B3GALNT1, C4orf54, LRRTM2, PLAAT4, KLF6, ASCL2, SLC25A29, NT5DC2, ADAMTS2, RAP2A, NOD1, PPM1H, LMOD1, NEK10, CSF2, DTNBP1, BNC2, PECR, HLA-B, SLC4A4, MT1A, TMEM170B, SLC38A4, LGI2, HELZ2, SIGLEC1, SLC2A6, WDPCP, MICB, THEMIS2, ADAMTS7, ARHGEF9, RAB43, TMEM170A, DHTKD1, ARHGEF4, IL3RA, MAF, CD200, ARHGAP9, NCKAP5, ADAMTS6, KIAA0408, NAGS, MLLT11, POLE2, SLC7A8, CCL8, GALNT15, PLEKHG4, NUDCD1, WNT4, MT1G, HLA-DMB, PLEKHG1, NOD2, LIPG, LOC728392, NINJ1, CCL13, EPHA3, PROX2, UHMK1, CMTM4, CCDC9, TPCN1, PSTPIP2, SAT1, ARSL, ABTB3, NEK2, MAP1S, CLU, GBGT1, MPEG1, PCDH17, GOLGA8Q, TGFB2, STAMBPL1, VEGFA, MMP25, SPINT1, ZBED3, FMO2, TRAFD1, CHRD, SLC22A3, MARCKSL1, ZNF503, PDE7B, ZHX3, SSTR2, PDK3, KIAA0040, B2M, P2RX7, KCNK2, CDCA3, HTR2B, CIITA, OVCH1, CTNNBL1, PRKCG, CISH, ARID5A, RAB27A, TEAD4, KRT80, LGI4, TSHZ1, VRK2, ENTREP3, SLC28A3, WNK2, APOL1, RORB, GRAMD2A, DNAH5, BEGAIN, SGCB, CLEC2D, WASF3, KBTBD7, CLGN, MACIR, TRAIP, CD24, GBP4, MXRA5, KIFC1, MCM4, THNSL1, MXRA8, IFNE, MDGA1, USP54, LDLR, SAP30, TOGARAM2, COL8A1, SOD3, FBXO32, CFAP46, DENND4A, TMC6, GDPD1, OXER1, TACR1, MRGPRX4, GRM4, HLA-DRB1, THSD1, BRCA1, SCN3A, B4GALNT1, KCTD14, PFKFB3, BLVRA, RGS16, CD177, STAC3, TNK1, SAMD12, SNX10, ERG, PCDHB15, LYN, RFC3, CLDN16, E2F1, MAST1, CAMK1G, AIM2, C2orf66, GLA, EPSTI1, TRIM45, TIPE3, IL13RA2, CCDC71L, TNFRSF11B, TAP2, SLC38A5, FANK1, SLC43A1, PLVAP, HNMT, KCNE5, EPAS1, UCN2, THBS2, MSX1, MT1F, ATP2A3, BHLHE41, CXorf38, CR1L, CMKLR2, SHROOM2, PPARGC1A, SLC19A3, SORL1, PLA1A, DOP1A, BMP6, SCN7A, SUSD4, INPP5J, IL4I1, H2AC11, GVQW3, MMP16, SHISA3, HLA-E, CLDN1, TRIM46, CPXM2, SEMA6D, FGF1, PIM1, PRKG2, RND1, GLUL, GALNT5, RAB38, PLCL1, UBE2T, HELB, APOL4, NLE1, L3MBTL4, CA12, RIPK2, RGS2, IL17RB, DNAJC6, MYO3B, ASTN2, PALMD, GSTM5, SERTAD4, THRB, STARD5, PTCH1, CX3CL1, SLCO2A1, STX11, TRPV2, ASS1, CLIC2, SSBP4, RASSF2, PPIL6, PIK3AP1, PMEPA1, AMPH, HSD17B11, MYH10, ISG15, FSTL3, HMSD, RHOJ, KLF5, CSF2RB, LY6E, GXYLT2, CLIP2, SEMA3F, SBK3, SRFBP1, WNK4, EBF4, IL27, HAPLN1, CYP39A1, STXBP6, CPA4, B3GALT2, TMX1, ADH1B, COL22A1, FDXR, EDNRB, CENPU, H2BC4, RNF2, FAS, GHR, JAK3, CD70, CASTOR2, NKX3-2, FOXE1, TCAF2, RAB9B, INTU, FAM20A, CEP15, PRIM1, AURKB, DNAAF11, ITGA2, CXCL9, NNMT, ARHGEF11, PTPN4, C17orf67, IFITM3, GRIK2, PTPRA, GREM1, VCAM1, NPM2, RASL10B, C21orf58, PCNX1, USP15, IL32, FAM177A1, PXT1, CTH, FAM229B, ECEL1, TK1, GPR137C, NUAK2, CSGALNACT1, KIF5C, PIEZO2, IL15RA, PLBD1, DNAI4, CCL1, SCARA5, EYA1, MAOA, BAK1, DEPP1, DLGAP3, GRIN2A, PSG1, MAML3, NTM, NOS2, SLC8A3, KLHL13, ACOT4, NOCT, CEP55, MT1M, CD74, TMEM140, PARP2, GPAM, LCNL1, DCP1A, RAB3IP, SUGCT, ATPSCKMT, ARHGAP45, ERO1A, PTGIR, ASB2, VPS9D1, PINLYP, TAS2R5, VCAN, COL6A6, CHML, C2, ANK2, CCDC184, TNF, HSPB3, CDH23, ICAM1, CARHSP1, EGFL6, RILPL1, EFNA1, ENPEP, KLHL38, PNMA2, PDZK1IP1, TCFL5, TLR2, DIO2, ATP10A, STK32A, KIF26B, CENPK, ZSCAN31, PCLO, MCUB, PTGFR, MCOLN3, B4GALT5, BTC, AVIL, RET, TYMP, TES, SLFN13, FYB1, TEK, COL13A1, LRATD1, CENPX, INHBE, ITGA6, ELMO2, PHLDA2, TDRD7, CDCA8, ANKRD28, DHRS3, SLIT1, RCSD1, NPM3, NQO1, DPP4, CA13, TENT4B, ZDHHC13, TNFRSF19, NTN4, NIPAL4, ELF3, MAN1C1, ITK, METTL24, SOCS1, CXCL6, CYP2S1, NPIPB2, LRRC1, USP18, ZC3H12B, TIGD2, PDE4D, CDKN1A, INAFM1, SMPD3, HTR2A, FCHO1, TEX29, EPHX2, IDO2, IL20RB, CYP27B1, POGLUT2, RAMP3, MEGF11, DENND3, TLL1, GRAMD1C, HEY1, FOXD2, NUCB1, PGAM4, EDEM2, RARRES1, ZNFX1, GRIN1, PLEKHF1, ALDH1A3, IL18R1, ATP13A2, WDFY4, SFXN2, FSD1, LURAP1L, CCDC81, TESK2, NES, ART3, DUSP5, CYB5R5, IRF7, ASPA, PPA1, KCTD16, ADHFE1, EMP2, STRIP2, HAPLN3, CPNE7, BOC, PKIA, RIGI, SEMA3E, BAZ1A, LIAT1, TSLP, EID3, DHX58, PRRT1, PFKP, XG, C1orf56, PLEKHG2, RAB31, UBD, CDK15, ESPL1, TVP23A, INSIG2, GLRB, DGAT2, MAMDC2, PELI2, ADGRE5, SCAMP5, SIPA1L2, ACVRL1, RAP2C, DOK6, FAM110B, SERPINA10, GOLGA8R, CHTF18, NETO1, OAS2, TNFRSF10C, RDH10, DYRK4, TNFRSF8, NFIB, HSD17B6, CKAP2L, F2RL2, LRRC3, TLDC2, MYO15B, NGFR, ME3, TRADD, SAMHD1, CBLB, ZNF467, PCDHGA7, ZNF267, CCDC85A, STKLD1, IRF5, SPATC1L, GRAMD1B, RIPK3, WDR62, VAT1, MTMR11, PTGS2, CSF3, SLC1A1, BLOC1S3, NALCN, NOS1AP, PHOSPHO2, IL24, SMCO4, CLDN23, NUDT7, BCKDHB, LRCH2, RBM47, SH3D19, DEPDC1, RALGDS, MAPK11, KIF20B, SHMT1, SPICE1, CCNJL, MME, PRKCQ, FAM228A, SGPP2, SCARA3, RGMA, DDIAS, OAS3, BBC3, PRKCD, CEACAM1, DEXI, RSU1, BLM, CDC45, GADD45B, DHRS13, DLGAP5, MYOM1, CIT, IFT172, STING1, PGK1, SECTM1, EVL, ARFGEF3, KARS1, CTSS, KRT8, USP53, MEGF9, TSPAN11, TNIP3, CENPM, ST8SIA1, SLC40A1, LIN52, RAB29, CBX2, PROCR, RASSF5, CNTN2, DIAPH3, ABCC3, SFMBT2, REEP6, HLA-DQB1, LHCGR, SMCO2, DIRAS3, THYN1, HLA-DMA, DYNLT1, BCL6, PEG10, KIF2C, HM13, ZNF296, FNDC1, WDR55, MVB12B, SLC9B2, CDC50B, FAM167B, YPEL1, GAL, SIDT2, ADORA2B, OAS1, ERCC6L, TRIP13, DNM1, ANGPTL2, NECTIN2, HLA-DPA1, PRRX1, CDK6, MUC4, CD274, GASK1B, ANKRD37, RNF144B, ZNF521, FUT2, IDO1, PGF, SLC1A3, C4A, GRIA1, SFT2D2, ADAM23, MORN4, NDRG4, SP140, SGCD, ZMAT3, KDR, DKK1, FDCSP, SUSD6, SHCBP1, IRF4, KCNE4, TRPC4, ELFN2, PPP1R16B, IFNLR1, STBD1, KLK10, SLC7A14, GUCY1A1, CNNM1, NDC80, LRP2, STXBP1, ANKRD13B, HLA-DRA, MITF, RNF122, HLA-DOA, RGS14, ACHE, ACSL1, AKR1C1, GCH1, PRDM1, CDYL2, CCL20, SPN, TMEM117, TRIM7, GNB3, BMAL2, SLC12A7, RNF114, MASP1, PARP14, CCDC194, SPIB, RAPGEF5, PRRG4, NEURL3, CORO7, C21orf91, A2M, BANK1, ITGA11, ULBP1, SLC25A28, FZD9, SPRY1, LAPTM4B, ADCY7, IRF1, SLC25A27, WEE1, C20orf141, TMEM92, CACNG6, SAMD9L, SDHAF3, VWCE, CDCA5, POLN, NEXN, CABLES1, GINS4, TMEM178B, HMOX1, SLC25A25, OPHN1, ADGRB2, PLEKHH1, CARF, MARCHF10, QPCT, CCDC200, ERBB3, MKI67, PRR7, LYPD5, LIMK2, BLZF1, NUF2, FLT1, KANK4, TTC9, ZNF850, TBKBP1, FAM216A, WDHD1, EEF2K, ZNF699, SLC35A1, MRGPRX3, BEST3, NETO2, SNTB2, PSMA2, RALA, HLA-C, SRGAP3, DR1, EVA1A, FAM89A, GLI1, CCDC102B, BARX1, DOC2B, NXNL2, GBP3, MIPOL1, XRN1, ASPM, CACNA1G, BST2, SLAMF8, CHST11, BATF, PCYOX1L, FBLIM1, RASSF9, GOLM1, HLA-F, CD14, P2RX2, SYNPO, SPRY4, MFSD2A, TINAGL1, LYRM7, NUB1, ACY1, DUSP2, DOCK10, CLDN5, HSPB8, PLEKHA5, RTN4RL1, ECHDC3, SLC7A11, ARHGAP27, LGALS3BP, SLC12A6, IFI30, FEM1C, CSRNP3, GFPT2, NEIL3, GOLGA8N, NLRC5, CD40, BCL2L14, SLC26A4, PRC1, DOCK8, SMOC1, AKAP19, ACVR1B, GINS2, ASIC1, PPP4R4, MSTN, HDHD3, HORMAD1, KCND2, DSEL, CERS4, SOCS3, DIO3, CD7, EPHA5, DEPTOR, APOL2, MEFV, RPS6KA2, ARAP2, PKD1L2, GSTK1, TGM2, PIERCE2, GNG4, KCNA1, ANXA2R, KLF15, KCNAB1, ADAMTS4, CNIH3, LTB, FIGN, RELL1, ARHGAP26, YWHAB, HAAO, STK10, SNAP91, DRP2, NPR3, PVR, MYBL2, COLGALT2, GSTM3, DTNA, ANKEF1, ROBO2, NR2F1, NOX4, TPPP3, LDB2, KCNAB3, PYROXD2, ARL5B, MT2A, GNAO1, CST1, ARNT2, GREM2, EFHC2, TACSTD2, CCDC14, RAB7B, PC, RRM2, MUC1, IQGAP3, RFPL4B, ZNF365, DLX1, SLC6A12, ACTR3B, IL31RA, SMIM14, NIPSNAP3B, PTAFR, FAM222A, TMEM106A, ALS2CL, FMO4, TMEFF1, LITAF, C1QTNF7, PYGM, TNFSF4, SDC2, NUDT13, SLC35F1, KRTAP1-5, PPFIA4, STAC, ABTB2, REPS2, RNF19B, VASH2, SLC46A3, EBI3, GBP2, TNFSF10, PSMB10, LMO2, IL16, PRKCZ, FAM124A, CCDC74A, ANGPT1, P4HA3, HOXA5, CACNA1I, FLNC, PYCR1, NUP210, RGL1, EZH2, CREB5, EXTL2, RHEBL1, TNIK, RBCK1, SYT7, FANCD2, SMPDL3A, PALD1, SORCS2, CSPG5, C1orf226, HAS2, GRIP2, PSMB9, LGMN, CENPF, PARD3, TMEM71, PCNX2, DPYS, TMCC2
